Paper: PMC8351708
Source: Rummagene, which extracts columns of genes from supplementary tables. Genes are given as human symbols even where the study used another organism, and not in the table's order.

Column: aging-13-203156-s002.xlsx-Differentially-expressed_ncRNAs-Unnamed_34
Caption: axis [16], or promoting AUF1-mediated ERBB2 translation [17]. Beyond that, our previous microarray analysis (**Supplementary Table 1**)
Genes (327): AAK1 ABCG2 ABTB1 ACAP2 ACAT1 ACP1 ACTL6A ACVR1B ADGRG6 AGPAT5 AHNAK2 AIMP2 AK4 ALDH1L1 ALG3 ANKRD18A ANKRD27 AP1G1 AP1S1 APPL1 ARL13A ARL13B ARL5B ARMCX6 ASS1 ASTN2 ATAD2B ATG16L1 ATL2 ATP2B4 ATP5F1B ATP5MG ATP6V1E2 ATPAF1 BABAM2 BBIP1 BDNF BIVM BRI3BP C2CD3 CALB2 CALHM2 CAPZA1 CCDC102B CCDC141 CCDC50 CCDC59 CCDC66 CCNB1 CCNB1IP1 CCT6A CCT7 CD74 CDCA2 CDH20 CDK6 CEACAM1 CENPE CEP295 CHD3 CHD4 CHD8 CHKA CKAP5 CLGN CNOT1 CNTF COL4A1 CRAT CRIM1 CTSH CWF19L1 CYRIB DCP1A DDX21 DDX39B DGKH DGLUCY DHRS3 DIS3 DNAJC19 DNAJC5 DPYD DYNC2H1 EEF2 EFEMP2 EIF1AX EIF2AK2 EIF4A1 EIF5 EP400 ESF1 ETV4 F8 FAM135A FAM3A FASTKD3 FASTKD4 FAT1 FHL1 FLG FOCAD FXR1 FYTTD1 G6PD GCNT1 GFOD1 GGCT GNAO1 GPN1 GRK3 GTF2A1 HAT1 HAUS6 HES1 HIGD1A HIKESHI HLA-G HNRNPAB HOMER3 HS3ST3B1 HSDL2 HSPA9 HUS1 IARS1 IFI27 IFI27L2 IGF2BP1 IL17RC ILF3 INSYN2B IPO7 IQSEC2 ITGBL1 IWS1 KANSL2 KCNQ5 KHDC4 KLC4 KPNA4 LIMA1 LMLN LPP LRCH3 LRP1 LRPPRC LRRFIP1 LRTOMT LSM1 LYRM7 LYST LZIC MACROD2 MAGEA9 MAGED2 MAK16 MBD2 MECOM MED16 MEMO1 METTL15 MICOS10 MICOS13 MMAB MMP1 MPP1 MSH2 MSLN MTSS2 MUC4 MYCBP MYH10 MYL9 MYNN NAP1L1 NAP1L4 NARS2 NCAPD2 NCEH1 NCOR1 NDC1 NELL2 NIPAL1 NOL11 NOP58 NPAT NUCLEOLIN OBI1 OPHN1 OSTC PACRGL PARP16 PCBD2 PCDH11X PCNX4 PCYT1A PDCD2 PDE6A PFKL PGM3 PHB2 PHF20 PHLPP2 PIK3CA PLXNA1 PLXNA3 PMEPA1 PML POLA1 POR PPAN-P2RY11 PPARG PPARGC1B PPME1 PPP1R8 PRKCH PRPF39 PRRC2A PRTG PTCD3 PTK2B PTPN13 PTPRS PUM1 R3HDML RAB11A RAB30 RAB3GAP1 RAD18 RBM18 RBMX RDX RFLNB RGS20 RIMKLB RIOX2 RMND5A RNF115 RNF168 RNFT2 ROR1 RPF2 RPL18A RPL23 RPL30 RPL4 RPL6 RPLP2 RPP14 RRAS RUMY4 SCN5A SELENOW SENP5 SERPINA1 SF3B3 SHISA4 SIK3 SKA2 SLC12A2 SLC25A3 SLC38A1 SLC47A1 SLC7A2 SLF1 SNRNP27 SNRPB SNX12 SPTBN1 SRCAP SSR4 STRBP STX3 STXBP4 SUFU SUV39H2 SYT2 TAF5 TATDN1 TCEA2 TCF7L2 TDG TERB2 TES TEX14 TGFB1 TGFB1I1 THUMPD2 TIMM23B TMC7 TMEM126B TMEM138 TMEM164 TMEM167A TMEM33 TNPO2 TOMM20 TPD52L2 TPTE2 TRAPPC12 TRAPPC13 TRMT10C TSLIG1 TSR1 TTLL11 UBAP2 UBE2D3 UFSP2 UIMC1 URB1 USP32 VEGFA VPS13D VRK2 WDR43 WDR93 WEE2 WIPF2 WNK3 WWP2 XPR1 XRN1 ZBED3 ZC3H7B ZHX1 ZMAT3 ZWILCH

Column: aging-13-203156-s002.xlsx-Differentially-expressed_ncRNAs-Unnamed_36
Caption: axis [16], or promoting AUF1-mediated ERBB2 translation [17]. Beyond that, our previous microarray analysis (**Supplementary Table 1**)
Genes (121): ABCC4 ABHD16B ACAT2 ACMSD ADCK1 AFAP1 AGAP4 AGBL1 ANKDD1A ANKRD37 ANKRD42 ARHGAP23 BCAS3 CCR5 CLCN5 CNGA1 COPB2 CSK CUL7 CUX1 CYB561A3 DCLRE1C DIPK1A DLAT DNAAF9 DNASE1L1 DOCK2 DOP1A EFCAB5 EPB41L4A ETV3 F8A2 FANCL FBXO36 FER FGF14 FKBP5 FYTTD1 FZD2 GATA6 GIPR GNAS HIF1A HLA-B HSD17B1 IDH3G IGF2BP3 IKBKG KATNA1 KCNIP4 KCNS3 KPNB1 LMLN LUZP1 MACF1 MAMDC2 MBD5 METTL25 MOB1A MOGAT1 MROH9 MRPL47 MRRF MTMR12 MTRR MTSS2 MUC20 MUS81 MVK NECAP1 NEURL1B NR6A1 NUDT13 OPHN1 PAK2 PAPLN PARP2 PDCD4 PDZD2 PEX7 PGM5 PHYKPL PI16 PMEPA1 POTEG PPA2 PRKAG2 PRKCH PRSS23 PSMD6 PXDC1 RANGAP1 RAP1B RFC4 RGL3 RNF139 RPF2 RTL8C SETD3 SH3YL1 SLC10A3 SLC25A12 SLC28A1 SLC51A SNU13 SRCAP ST8SIA6 STARD13 TASOR TBC1D25 THAP9 TNRC6C TRIM23 TSHZ2 TTI2 TUBB2B WIF1 XXYLT1 ZFAND2A ZNF26 ZNFX1
